Paper: PMC6592777 (part 3 of 13)
Gene lists read by software from the paper's tables and supplementary files (Rummagene). Names were converted to human gene symbols, whatever the organism studied; row order is not kept.

Column: NIHMS1525330-supplement-Dataset_3.xlsx-Clone_6_vs_22-Symbol
Caption: clones (DCAF16−/−) compared to three wild type DCAF16 clones (DCAF16+/+) (Supplementary Fig. 6a-c and **Supplementary Dataset 3**)
Genes (1096): ABCF1, ABT1, ACAT1, ACBD3, ACBD6, ACIN1, ACLY, ACTA1, ACTA2, ACTB, ACTBL2, ADAMTS18, ADAR, ADNP, AGTPBP1, AIFM1, AIMP1, AKAP19, ALB, ALDH18A1, ALDH2, ALYREF, AMOT, ANAPC1, ANAPC4, ANAPC7, ANKHD1, ANKRD17, ANKRD18A, ANKRD28, ANKRD40, ANKRD52, ANKRD60, ANLN, AP2A1, AP2A2, AP3B1, AP3D1, AP3M1, APC, APOBEC3C, ARAP2, ARGLU1, ARHGAP21, ARHGEF2, ARHGEF37, ARID1B, ARID2, ARID4B, ASCC3, ASPH, ATAD3A, ATAD3B, ATP2A3, ATP5F1B, ATP6V1A, ATP6V1B2, ATP6V1E1, ATP6V1G1, ATRX, ATXN2L, BAG2, BAG3, BAG6, BCAS2, BCLAF1, BICD2, BIRC6, BLM, BLTP1, BLTP3A, BMS1, BOLA2B, BOP1, BRIX1, BUB3, BYSL, C12orf43, C1QBP, C1orf35, C1orf52, C8orf33, CAMSAP1, CAMSAP3, CAPRIN1, CAPZA1, CAPZA2, CAPZB, CARD11, CARHSP1, CARS1, CASC3, CASP12, CBX3, CC2D1A, CCAR2, CCDC117, CCDC137, CCDC8, CCDC85C, CCDC86, CCDC88A, CCNT1, CCT2, CCT3, CCT4, CCT5, CCT6A, CCT8, CD99L2, CDC27, CDC5L, CDK11B, CDK9, CDKN2A, CEP162, CEP170, CFAP20, CFAP96, CHD3, CHD4, CHD5, CHD8, CHD9, CHERP, CHLSN, CHTOP, CIAPIN1, CIC, CIRBP, CKAP2, CKAP5, CLNS1A, CLSPN, CNBP, COIL, COL1A1, COL5A2, COPA, COPRS, CORO1C, CPLANE1, CPNE3, CPSF6, CRKL, CSDE1, CSNK1E, CSNK2A1, CSNK2A2, CSNK2B, CSTB, CTNND1, CTTN, CTTNBP2NL, CTU1, CYFIP2, DARS1, DAXX, DBN1, DBNL, DBR1, DCAF16, DCTN1, DDA1, DDB1, DDX1, DDX10, DDX17, DDX18, DDX20, DDX21, DDX23, DDX24, DDX27, DDX28, DDX31, DDX39B, DDX3X, DDX4, DDX41, DDX47, DDX49, DDX5, DDX50, DDX51, DDX52, DDX54, DDX55, DDX56, DDX6, DGCR8, DHX15, DHX30, DHX36, DHX37, DHX40, DHX57, DHX9, DIMT1, DIS3L2, DKC1, DNAH5, DNAJA1, DNAJA2, DNAJC7, DNMT1, DOCK7, DOCK8, DOK7, DOT1L, DPY30, DRG1, DSP, DST, DTL, DVL2, DVL3, DYNC1H1, DYNLL1, EBNA1BP2, ECD, EEF1A1, EEF1B2, EEF1D, EEF1G, EEF2, EFTUD2, EGFR, EIF2AK1, EIF2B4, EIF2S1, EIF2S2, EIF2S3, EIF3B, EIF3CL, EIF3D, EIF3G, EIF3H, EIF3I, EIF3L, EIF4A1, EIF4B, EIF4G1, EIF5B, EIF6, ELAC2, ELAVL1, ELOB, EMD, EML3, EML4, ENPP3, EPRS1, ERH, ESF1, ESYT1, EWSR1, EXOSC1, EXOSC10, EXOSC4, EXOSC6, EXOSC7, FAM111B, FAM117B, FAM120A, FAM151B, FAM161A, FAM32A, FANCM, FARSB, FASN, FAU, FBL, FHL2, FIP1L1, FKBP1A, FKBP1B, FKBP1C, FLNA, FLNB, FMR1, FNBP1, FRG1, FTSJ3, FUS, FXR1, FXR2, G3BP1, G3BP2, GAR1, GATAD2A, GATAD2B, GATD3, GEMIN4, GEMIN5, GIGYF2, GLYR1, GNL2, GNL3, GNL3L, GOLGA2, GOLGA3, GOLGB1, GOPC, GPANK1, GPATCH1, GPATCH4, GPX4, GRAMD1A, GRSF1, GRWD1, GSE1, GSN, GSPT1, GSPT2, GTF2H2C_2, GTF2I, GTF3C1, GTF3C2, GTF3C3, GTF3C4, GTF3C5, GTPBP1, GTPBP4, H1-0, H1-10, H1-2, H1-3, H1-4, H2AC1, H2AC17, H2AC20, H2AC21, H2AJ, H2AX, H2AZ1, H2AZ2, H2BC12L, H2BC13, H2BC14, H2BC18, H3-3B, H3-4, H3-7, H3C12, H4C16, HACD3, HARS1, HCFC1, HDAC1, HDAC2, HDLBP, HECTD1, HERC2, HEXIM1, HIRIP3, HMGA2, HMX3, HNRNPA0, HNRNPA1, HNRNPA1L2, HNRNPA2B1, HNRNPA3, HNRNPAB, HNRNPC, HNRNPD, HNRNPDL, HNRNPF, HNRNPH1, HNRNPH2, HNRNPH3, HNRNPK, HNRNPL, HNRNPLL, HNRNPM, HNRNPR, HNRNPU, HNRNPUL1, HNRNPUL2, HOXA10, HP1BP3, HRNR, HSD17B10, HSP90AA1, HSP90AB1, HSPA1B, HSPA1L, HSPA2, HSPA5, HSPA6, HSPA8, HSPA9, HSPD1, HSPH1, HTATSF1, HUWE1, IARS1, IGF2BP1, IGF2BP2, IGF2BP3, IK, ILF2, ILF3, IPO4, IPO8, IQGAP1, IRAK1, IRS4, ITFG2, IVL, IVNS1ABP, IWS1, JAK1, JMJD6, JUN, JUP, KCTD12, KCTD17, KCTD2, KCTD5, KDM1A, KHDRBS1, KHSRP, KIF11, KIF1A, KIF1B, KIF1C, KIF20B, KIF23, KIF2A, KIF2B, KIF2C, KIFC1, KNOP1, KPNA2, KPNB1, KPRP, KRI1, KRT1, KRT10, KRT14, KRT17, KRT18, KRT19, KRT2, KRT26, KRT28, KRT5, KRT6A, KRT8, KRT9, LACTB, LARP1, LARP4, LARP7, LBR, LEMD3, LGALS3BP, LIG3, LIMA1, LIMD1, LLGL1, LLPH, LMNA, LRCH2, LRCH3, LRP11, LRRC47, LRRC59, LRRFIP1, LSM14A, LTBP3, LTV1, LUC7L, LUC7L2, LUC7L3, LUZP1, LYAR, MACF1, MACROH2A1, MAGED1, MAGED2, MAGI1, MAP1B, MAP1S, MAP3K4, MAP3K7, MAP4, MAP6, MAP7D1, MATR3, MCCC2, MCM5, MCTP2, MDN1, MED14, MED4, MED9, MEPCE, MGA, MICU1, MIF, MKI67, MLF2, MORC2, MORC3, MOV10, MPLKIP, MRC1, MRE11, MRM3, MRPL15, MRPL21, MRPL24, MRPL4, MRPL41, MRPL43, MRPL46, MRPL52, MRPS18B, MRPS2, MRPS22, MRPS23, MRPS26, MRPS28, MRPS5, MRPS7, MRPS9, MSL1, MTA1, MTA2, MTCL1, MTDH, MTHFD1L, MTM1, MTMR1, MTREX, MYBBP1A, MYCBP, MYCBP2, MYH10, MYH14, MYH9, MYL12B, MYL3, MYL6, MYLIP, MYO1B, MYO1C, MYO1D, MYO6, MYOM2, NAA15, NAA35, NACA, NACAD, NACC1, NAF1, NAP1L1, NAP1L4, NASP, NAT10, NCAPD3, NCBP1, NEB, NEDD1, NEFH, NEFM, NEK9, NEMF, NFX1, NHP2, NIFK, NISCH, NKRF, NLRP5, NOC2L, NOC3L, NOL12, NOL6, NOL8, NOL9, NOLC1, NOM1, NONO, NOP10, NOP16, NOP2, NOP56, NOP58, NOP9, NPM1, NPM3, NRDC, NSA2, NSRP1, NSUN2, NSUN5, NT5C2, NT5DC2, NUCLEOLIN, NUFIP2, NUMA1, NUP153, NUP155, NVL, NXN, OAS3, OBSL1, OGFR, OGT, OSBPL3, OSBPL8, OTUD4, P4HB, PABIR2, PABPC1, PABPC4, PABPN1, PAF1, PALM2AKAP2, PARN, PARP1, PBK, PCBP1, PCBP2, PCLAF, PCM1, PDCD11, PDCD2L, PDIA3, PDIA4, PDIA6, PECR, PELP1, PER1, PES1, PEX5, PFDN2, PFKFB3, PGAM5, PHAX, PHF3, PHF5A, PHF6, PHKA1, PHRF1, PIAS4, PIH1D1, PIK3R4, PIP5K1A, PITRM1, PKN2, PKP4, PLCB3, PLCD3, PLD3, PLEK, PLK1, PLRG1, PML, PNN, PNO1, POLDIP3, POLR1A, POLR1E, POLR1G, POLR2A, POLR2B, POLR2E, POLRMT, POP1, POP7, PPAN, PPAN-P2RY11, PPIA, PPIG, PPIH, PPIL4, PPM1B, PPM1G, PPP1CA, PPP1CB, PPP1CC, PPP1R12A, PPP1R12B, PPP2CA, PPP2R1A, PPP2R2A, PPP4C, PPP4R2, PPP6R1, PPP6R3, PQBP1, PRC1, PRDM5, PRDX1, PRDX4, PRKDC, PRMT1, PRMT3, PRMT5, PRPF19, PRPF31, PRPF4, PRPF40A, PRPF6, PRPF8, PRR14, PRRC2A, PRRC2B, PRRC2C, PRSS3, PSMD2, PSMD3, PTBP1, PTGES3, PTOV1, PTPN13, PUF60, PURA, PURB, PWP1, PYM1, QPCT, RABGGTB, RABL6, RACGAP1, RACK1, RAD50, RAD54L2, RANBP10, RANBP2, RANBP9, RANGAP1, RASA2, RBBP4, RBBP7, RBM10, RBM14, RBM15, RBM25, RBM28, RBM3, RBM33, RBM34, RBM39, RBM4, RBM42, RBM5, RBM6, RBMX, RCC2, RCL1, RECQL4, RELA, REPIN1, REXO4, RIMOC1, RIOK1, RIOK2, RNF2, RNH1, RPA1, RPA3, RPF1, RPF2, RPL10, RPL10A, RPL11, RPL12, RPL13, RPL13A, RPL14, RPL15, RPL17, RPL18, RPL18A, RPL19, RPL21, RPL22, RPL23, RPL23A, RPL24, RPL26, RPL27, RPL27A, RPL28, RPL29, RPL3, RPL30, RPL31, RPL32, RPL34, RPL35, RPL35A, RPL36, RPL36AL, RPL37A, RPL38, RPL39, RPL4, RPL5, RPL6, RPL7, RPL7A, RPL7L1, RPL8, RPLP0, RPLP1, RPLP2, RPS10, RPS11, RPS12, RPS13, RPS14, RPS15, RPS15A, RPS16, RPS17, RPS18, RPS19, RPS2, RPS23, RPS24, RPS25, RPS27, RPS27A, RPS27L, RPS28, RPS29, RPS3, RPS3A, RPS4X, RPS5, RPS6, RPS6KB2, RPS7, RPS8, RPS9, RRBP1, RRM1, RRP1, RRP12, RRP15, RRP1B, RRP8, RRS1, RSBN1, RSL1D1, RTCB, RUVBL1, RUVBL2, SAFB, SART1, SART3, SBF1, SCAF1, SCAF11, SCNM1, SCRIB, SCRT2, SDAD1, SDE2, SEC16A, SEC63, SEMA6D, SENP3, SERBP1, SET, SF3A1, SF3A2, SF3A3, SF3B1, SF3B2, SF3B3, SF3B4, SF3B5, SF3B6, SFPQ, SFSWAP, SGCB, SIN3A, SIPA1L2, SIPA1L3, SIRT1, SKIC2, SKP1, SLAIN1, SLC25A1, SLC25A10, SLC25A3, SLC25A5, SLC25A6, SLC4A1AP, SLFN11, SLIT2, SMARCA4, SMARCA5, SMARCC1, SMC1A, SMC2, SMC4, SMCHD1, SMN1, SMN2, SMNDC1, SND1, SNRNP200, SNRNP40, SNRNP70, SNRPA, SNRPB, SNRPB2, SNRPD1, SNRPD2, SNRPD3, SNRPN, SNX29, SNX8, SPAG5, SPATA31D1, SPATS2L, SPIN1, SPINDOC, SPTAN1, SPTBN1, SPTY2D1, SQSTM1, SRP14, SRP68, SRP9, SRPK1, SRPK2, SRRM2, SRRT, SRSF1, SRSF10, SRSF2, SRSF3, SRSF4, SRSF5, SRSF6, SRSF7, SRSF9, SSB, STAU1, STAU2, STK38, STK38L, STRAP, STRN4, STUB1, SUB1, SUPT4H1, SUPT5H, SURF6, SUZ12, SYNCRIP, SYNE1, TAB1, TAB2, TAF2, TAF4, TAF6L, TANC1, TARDBP, TASOR, TBC1D10B, TBC1D4, TBCD, TBCEL, TBL2, TBL3, TCAF1, TCEAL1, TCEAL4, TCERG1, TCF20, TCF25, TCOF1, TERF2, THAP11, THRAP3, THUMPD3, TICRR, TIMM44, TJP2, TMCO1, TMEM165, TMEM67, TMEM94, TMPO, TNPO2, TNRC6B, TOE1, TOP1, TP53, TP53BP1, TPM3, TPM4, TPX2, TRA2A, TRA2B, TRAFD1, TRIM25, TRIM28, TRIP12, TRIR, TRMT1, TRMT1L, TRMT2A, TRRAP, TSLIG3A, TSR1, TSSC4, TUBA1A, TUBA4A, TUBB, TUBB4B, TUFM, TUT7, TXN, TXNDC12, TXNDC5, TXNL1, TXNRD1, TXNRD3, TYSND1, U2AF1, U2AF2, U2SURP, UBA1, UBA52, UBE2O, UBE4A, UBR5, UHRF1, UPF3B, URB1, USP10, USP11, USP15, USP39, USP7, USP9X, UTP11, UTP18, UTP25, VARS1, VCP, VIM, VPS13B, VWA5B1, WDR12, WDR26, WDR33, WDR36, WDR43, WDR5, WDR6, WDR7, WDR70, WDR77, WDR81, WDR91, XRCC5, XRCC6, XRN2, YBX1, YBX3, YLPM1, YTHDC1, YTHDC2, YTHDF1, YWHAB, YWHAE, YWHAG, YWHAQ, YWHAZ, ZC3H15, ZC3H18, ZC3H4, ZC3HAV1, ZFR, ZNF318, ZNF346, ZNF428, ZNF592, ZNF598, ZNF629, ZNF638, ZNF768, ZNF787, ZNF91, ZNRD2

Column: NIHMS1525330-supplement-Dataset_3.xlsx-Clone_6_vs_17_protein_list-Symbol
Caption: clones (DCAF16−/−) compared to three wild type DCAF16 clones (DCAF16+/+) (Supplementary Fig. 6a-c and **Supplementary Dataset 3**)
Genes (795): ABCF1, ACAT1, ACIN1, ACLY, ACTA1, ACTA2, ACTB, ACTBL2, ADAR, AHCYL2, AIFM1, AIMP1, ALDH18A1, ALDH2, ALYREF, AMOT, ANAPC1, ANAPC7, ANKHD1, ANKRD17, ANKRD28, AP3B1, AP3D1, AP3M1, APC, APOBEC3C, ARGLU1, ARHGEF2, ARK2N, ASCC3, ASPH, ATAD3A, ATP10B, ATP5F1B, ATP6V1A, ATP6V1B2, ATP6V1G1, ATRX, ATXN2, ATXN2L, AURKB, BAG2, BCAS2, BCLAF1, BIRC6, BMS1, BOLA2B, BOP1, BRIX1, BTF3, BUD31, BYSL, C18orf21, C1QBP, C1orf35, C1orf52, C8orf33, CAMSAP3, CAPRIN1, CAPZA1, CAPZA2, CAPZB, CARS1, CBX3, CCDC137, CCDC86, CCT2, CCT5, CCT6A, CCT8, CDC20, CDC27, CDC5L, CDC73, CDK12, CDK13, CDK9, CDKN2A, CEP170, CFAP20, CHD3, CHD4, CHD8, CHERP, CHLSN, CHTOP, CKAP5, CLNS1A, CLSPN, CMAS, CMSS1, CNBP, COIL, COL4A1, COPA, CORO1C, CPNE3, CSDE1, CSNK1E, CSNK2A1, CSNK2B, CTTN, CTTNBP2NL, CXXC1, DARS1, DAXX, DBN1, DCAF16, DDA1, DDB1, DDX17, DDX18, DDX20, DDX21, DDX24, DDX28, DDX39B, DDX3X, DDX3Y, DDX41, DDX47, DDX49, DDX5, DDX50, DDX51, DDX52, DDX54, DDX55, DDX56, DGCR8, DHX15, DHX30, DHX36, DHX37, DHX40, DHX57, DHX9, DIMT1, DKC1, DNAJA1, DNAJC2, DNAJC7, DNMT1, DOCK7, DRG1, DROSHA, DSP, DTL, DVL2, DYNLL1, EBNA1BP2, ECD, EEF1A1, EEF1B2, EEF1D, EEF1G, EFTUD2, EIF2AK1, EIF2S2, EIF2S3, EIF3B, EIF3F, EIF3G, EIF4A1, EIF4B, EIF4G1, EIF6, ELAC2, ELAVL1, ELOB, EMD, EML4, EPRS1, EPS15L1, ERH, EWSR1, EXOSC1, EXOSC10, EXOSC4, EXOSC6, EXOSC9, FARSB, FASN, FAU, FBL, FBLN1, FKBP1A, FKBP1C, FLNA, FLNB, FLNC, FOXK2, FRG1, FTSJ3, FUS, FXR1, G3BP1, G3BP2, GAPVD1, GATAD2A, GATAD2B, GATD3, GEMIN4, GEMIN8, GHDC, GIGYF2, GLIPR2, GLYR1, GNL2, GNL3, GOLGA2, GOPC, GPATCH1, GPATCH4, GPX4, GRAMD1A, GRSF1, GRWD1, GSPT1, GTF2H2C_2, GTF2H4, GTF2I, GTF3C1, GTF3C2, GTF3C3, GTF3C5, GTPBP1, GTPBP4, H1-0, H1-1, H1-10, H1-2, H1-4, H1-6, H2AC1, H2AC17, H2AC20, H2AC21, H2AJ, H2AX, H2AZ1, H2AZ2, H2BC12L, H2BC14, H2BC18, H3-3B, H3-4, H3C12, H4C16, HACD3, HCFC1, HDAC1, HDAC2, HECTD1, HERC2, HERC5, HEXIM1, HMX3, HNRNPA0, HNRNPA1, HNRNPA1L2, HNRNPA2B1, HNRNPA3, HNRNPAB, HNRNPC, HNRNPD, HNRNPDL, HNRNPF, HNRNPH1, HNRNPH2, HNRNPH3, HNRNPK, HNRNPL, HNRNPM, HNRNPR, HNRNPU, HNRNPUL1, HNRNPUL2, HP1BP3, HSP90AA1, HSP90AB1, HSPA1B, HSPA1L, HSPA5, HSPA6, HSPA8, HSPA9, HSPD1, HTATSF1, HUWE1, IARS1, IBTK, IGF2BP1, IGF2BP2, IGF2BP3, ILF2, ILF3, IPO4, IRS4, ISY1, IVNS1ABP, IWS1, JAK1, JMJD6, JUN, KARS1, KCTD17, KCTD2, KCTD5, KHDRBS1, KIF11, KIF14, KIF1A, KIF2A, KIF2B, KIF2C, KIFC1, KNOP1, KPNA2, KPNB1, KRI1, KRT1, LARP1, LARP7, LBR, LEMD3, LIMA1, LIMD1, LLPH, LRCH2, LRRC59, LSM14A, LTV1, LUC7L, LUC7L2, LUC7L3, LYAR, MACF1, MACROH2A1, MAGED1, MAP1B, MAP3K4, MAP3K7, MAP4, MAP4K4, MAP7D1, MAP7D3, MATR3, MBD3, MCCC2, MDN1, MED4, MGA, MICU2, MIF, MKI67, MOV10, MPG, MRM3, MRPL15, MRPL3, MRPL4, MRPL40, MRPS18B, MRPS22, MRPS26, MTA1, MTA2, MTDH, MTHFD1L, MTPAP, MTREX, MYBBP1A, MYCBP, MYCBP2, MYH10, MYH9, MYL6, MYO1B, MYO1D, NAA15, NAA35, NACA, NAP1L1, NAP1L4, NAT10, NEK1, NEK9, NEMF, NFX1, NIFK, NISCH, NKAP, NKRF, NOC2L, NOC3L, NOL7, NOL9, NOLC1, NOM1, NONO, NOP14, NOP16, NOP2, NOP56, NOP58, NPM1, NPM3, NRDC, NSA2, NSRP1, NSUN2, NSUN5, NT5C2, NUAK2, NUCLEOLIN, NUP155, NUP50, NXN, OBSL1, OGFR, OGT, OSBPL3, OSBPL6, OTUD4, P4HB, PABPC1, PABPC3, PABPC4, PATL1, PCBP1, PCBP2, PCM1, PDCD11, PDCD2L, PDIA3, PDIA4, PDIA6, PECR, PELP1, PER1, PES1, PFKFB3, PGAM5, PHAX, PHF5A, PHF6, PHF8, PIH1D1, PIP5K1A, PKN2, PLCD3, PLK1, PLRG1, PNN, PNO1, POLA1, POLDIP3, POLR1A, POLR1B, POLR1E, POLR1G, POLR2A, POLR2B, POLR2E, POLRMT, POP1, POP4, PPAN, PPAN-P2RY11, PPIH, PPIL4, PPM1G, PPP1CB, PPP1R12A, PPP2CA, PPP2CB, PPP2R1A, PPP2R2A, PPP6R1, PPP6R3, PQBP1, PRDX1, PRDX2, PRDX4, PRKDC, PRMT1, PRMT5, PRP4K, PRPF19, PRPF31, PRPF4, PRPF6, PRPF8, PRRC2A, PRRC2B, PRRC2C, PSMA5, PSMC4, PTBP1, PTGES3, PTOV1, PUM2, PURA, PURB, PWP1, PYM1, RAD54L2, RAE1, RAI1, RANBP2, RARS1, RBBP4, RBM10, RBM14, RBM17, RBM25, RBM28, RBM3, RBM34, RBM39, RBM5, RBM6, RBMX, RCC2, REPIN1, REXO4, RIF1, RIOK1, RIOK2, RPA1, RPAP1, RPAP2, RPF2, RPL10, RPL10A, RPL11, RPL12, RPL13, RPL13A, RPL14, RPL15, RPL17, RPL18, RPL18A, RPL19, RPL21, RPL23, RPL23A, RPL24, RPL26, RPL27, RPL27A, RPL28, RPL29, RPL3, RPL30, RPL31, RPL32, RPL34, RPL35, RPL35A, RPL36, RPL36AL, RPL37, RPL37A, RPL38, RPL39, RPL4, RPL5, RPL6, RPL7, RPL7A, RPL7L1, RPL8, RPLP0, RPLP1, RPLP2, RPP30, RPRD2, RPS10, RPS11, RPS12, RPS13, RPS14, RPS15, RPS15A, RPS16, RPS17, RPS18, RPS19, RPS2, RPS23, RPS24, RPS25, RPS27, RPS27A, RPS27L, RPS28, RPS29, RPS3, RPS3A, RPS4X, RPS5, RPS6, RPS7, RPS8, RPS9, RRBP1, RRP12, RRP15, RRP1B, RRP8, RRS1, RSL1D1, RTCB, RTRAF, SAFB, SAFB2, SAP18, SAP30, SART1, SART3, SCAF11, SDAD1, SEC16A, SEC63, SERBP1, SF3A1, SF3B1, SF3B2, SF3B3, SF3B4, SF3B5, SF3B6, SFPQ, SIN3A, SIPA1L1, SIPA1L3, SIRT1, SKIC2, SLAIN1, SLAIN2, SLC25A1, SLC25A10, SLC25A3, SLC25A5, SLC25A6, SLC4A1AP, SLC9C1, SLIT2, SMARCA5, SMC4, SMCHD1, SMN2, SMURF2, SNAPC2, SNRNP200, SNRNP40, SNRNP70, SNRPB, SNRPD1, SNRPD2, SNRPD3, SNRPG, SNRPN, SNU13, SNW1, SPATS2L, SPIN1, SPINDOC, SPOUT1, SPTAN1, SPTBN1, SQSTM1, SRP14, SRP68, SRP9, SRPK1, SRRM1, SRRM2, SRSF1, SRSF10, SRSF2, SRSF3, SRSF4, SRSF5, SRSF6, SRSF7, SRSF9, SSB, STAU1, STAU2, STK38, STK38L, STRAP, STRBP, STRN4, SUB1, SUGP2, SUPT4H1, SUPT5H, SURF6, SUZ12, SYNCRIP, TAB1, TAB2, TAF2, TAF4, TARDBP, TASOR, TBC1D10B, TBC1D4, TBL2, TBL3, TCOF1, THAP11, THRAP3, TMPO, TNRC6B, TOE1, TP53, TPM1, TPM3, TPX2, TRA2A, TRA2B, TRIM25, TRIM28, TRIP6, TRIR, TRMT1, TRMT1L, TSLIG3A, TSR1, TUBA1A, TUBA4A, TUBB, TUBB4B, TUBB6, TUT7, TXN, TXNDC12, TXNDC5, TXNRD1, TXNRD3, TYSND1, U2AF1, U2AF2, U2SURP, UBA1, UBA52, UBE2O, UBR5, UHRF1, UPF3B, USP11, USP15, USP7, UTP14A, VARS1, VIM, VRK2, WDR26, WDR33, WDR36, WDR43, WDR5, WDR6, WDR70, WDR74, WDR77, WDR81, WDR91, XRCC5, XRCC6, XRN2, YBX1, YBX3, YLPM1, YTHDC2, YWHAB, YWHAE, YWHAG, YWHAQ, YWHAZ, ZC3H15, ZC3H18, ZC3H8, ZC3HAV1, ZFR, ZNF346, ZNF428, ZNF768, ZRANB2

Column: NIHMS1525330-supplement-Dataset_3.xlsx-Clone_6_vs_18_protein_list-Symbol
Caption: clones (DCAF16−/−) compared to three wild type DCAF16 clones (DCAF16+/+) (Supplementary Fig. 6a-c and **Supplementary Dataset 3**)
Genes (1174): ABCF1, ACAT1, ACBD3, ACBD6, ACIN1, ACLY, ACTA1, ACTB, ACTBL2, ADAR, AFF4, AGO2, AGO3, AHCYL1, AIFM1, AIMP1, AIMP2, AKAP8, AKAP8L, ALDH18A1, ALYREF, AMOT, ANAPC1, ANAPC2, ANAPC4, ANAPC7, ANKFY1, ANKHD1, ANKRD17, ANKRD28, ANKRD52, ANLN, AP2A1, AP3B1, AP3D1, AP3M1, APC, APOBEC3C, AQR, ARGLU1, ARHGEF2, ARID1A, ARID2, ARID4B, ARK2N, ARRB2, ASCC3, ATAD3A, ATAD3B, ATF1, ATP5F1B, ATP6V1A, ATP6V1B2, ATP6V1G1, ATRX, ATXN2, ATXN2L, AURKA, AURKB, B3GALT6, BACH2, BAG2, BAG6, BCAS2, BCLAF1, BCOR, BEND3, BIRC6, BLM, BLOC1S4, BLTP3A, BMS1, BOLA2B, BOP1, BRIX1, BUB3, BUD13, BYSL, C12orf43, C18orf21, C1QBP, C1orf35, C1orf52, C8orf33, CAD, CALM3, CAMSAP2, CAMSAP3, CAPRIN1, CAPZA1, CAPZA2, CAPZB, CARS1, CASC3, CBLL1, CBX3, CC2D1A, CCAR2, CCDC12, CCDC137, CCDC8, CCDC86, CCNT1, CCT2, CCT3, CCT4, CCT5, CCT6A, CCT8, CDC20, CDC27, CDC37, CDC5L, CDC73, CDCA8, CDK12, CDK13, CDK9, CDKN2A, CEBPZ, CEP170, CFAP20, CHAF1A, CHD3, CHD4, CHD5, CHD8, CHERP, CHLSN, CHTOP, CIAO1, CIAPIN1, CIC, CKAP2, CKAP5, CLASP1, CLASP2, CLNS1A, CLSPN, CMAS, CMSS1, CNBP, COG4, COIL, COPA, COPRS, CORO1C, CPAP, CPNE3, CPSF2, CPSF4, CSDE1, CSNK1E, CSNK2A1, CSNK2A2, CSNK2B, CTCF, CTNNB1, CTNND1, CTPS1, CTR9, CTTN, CTTNBP2NL, CTU1, CUL7, CXXC1, CYFIP1, CYFIP2, DARS1, DAXX, DBN1, DBNL, DBR1, DCAF16, DCAF7, DCAF8, DDA1, DDB1, DDX1, DDX17, DDX18, DDX20, DDX21, DDX23, DDX24, DDX28, DDX31, DDX39B, DDX3X, DDX41, DDX47, DDX49, DDX5, DDX50, DDX51, DDX52, DDX54, DDX55, DDX56, DDX6, DGCR8, DHX15, DHX30, DHX36, DHX37, DHX38, DHX40, DHX57, DHX9, DICER1, DIDO1, DIMT1, DIP2A, DKC1, DLG5, DNAJA1, DNAJA2, DNAJC10, DNAJC7, DNMT1, DOCK10, DOCK7, DRG1, DROSHA, DTL, DUS3L, DUSP11, DVL1, DVL2, DVL3, DYNC1I2, DYNLL1, E2F7, EAPP, EBNA1BP2, ECD, EED, EEF1A1, EEF1B2, EEF1D, EEF1G, EEF2, EFTUD2, EIF2AK1, EIF2AK2, EIF2S1, EIF2S2, EIF2S3, EIF3A, EIF3B, EIF3CL, EIF3D, EIF3G, EIF3I, EIF4A1, EIF4A3, EIF4B, EIF4G1, EIF6, ELAC2, ELAVL1, ELL, ELOA, ELOB, EMD, EML4, EPRS1, ERCC3, ERCC5, ERCC6, ERH, ESF1, ESPL1, EWSR1, EXOSC1, EXOSC10, EXOSC2, EXOSC3, EXOSC4, EXOSC6, EXOSC9, EZH2, FAF2, FAM120A, FAM133B, FAM32A, FARSB, FASN, FAU, FBL, FHL2, FHL3, FKBP1A, FKBP1C, FLNA, FLNB, FMR1, FOXK2, FTSJ3, FUBP3, FUS, FXR1, FXR2, G3BP1, G3BP2, GAPVD1, GATAD2A, GATAD2B, GATD3, GEMIN2, GEMIN4, GEMIN5, GEMIN6, GID8, GIGYF2, GLIPR2, GNL2, GNL3, GOLGA2, GOLGA3, GOPC, GPATCH4, GPATCH8, GPX4, GRAMD1A, GRN, GRSF1, GRWD1, GSPT1, GTF2H4, GTF2I, GTF3C1, GTF3C2, GTF3C3, GTF3C4, GTF3C5, GTPBP1, GTPBP4, GTSE1, H1-1, H1-10, H1-2, H1-3, H1-4, H1-6, H2AC17, H2AC21, H2AJ, H2AZ1, H2AZ2, H2BC13, H2BC14, H2BC18, H3-3B, H4C16, HACD3, HCFC1, HDAC1, HDAC2, HDLBP, HECTD1, HECTD4, HERC2, HERC5, HEXIM1, HIRIP3, HMX3, HNRNPA0, HNRNPA1, HNRNPA1L2, HNRNPA2B1, HNRNPA3, HNRNPAB, HNRNPC, HNRNPD, HNRNPDL, HNRNPF, HNRNPH1, HNRNPH2, HNRNPH3, HNRNPK, HNRNPL, HNRNPLL, HNRNPM, HNRNPR, HNRNPU, HNRNPUL1, HNRNPUL2, HP1BP3, HRNR, HSP90AA1, HSP90AB1, HSPA1B, HSPA1L, HSPA2, HSPA4, HSPA5, HSPA6, HSPA8, HSPA9, HSPD1, HSPH1, HTATSF1, HUWE1, IARS1, IFNE, IGF2BP1, IGF2BP2, IGF2BP3, IK, ILF2, ILF3, INTS3, IPO4, IPO8, IRF2BPL, IRS4, ISY1, IVL, IVNS1ABP, IWS1, JAK1, JMJD6, JUN, KANK1, KANK2, KARS1, KCTD17, KCTD2, KCTD5, KDM5C, KHDRBS1, KHSRP, KIF11, KIF14, KIF1A, KIF2A, KIF2B, KIF2C, KIF4A, KIF4B, KIF7, KIFC1, KNOP1, KNSTRN, KPNA2, KPNA3, KPNA4, KPNB1, KRI1, KRR1, KRT10, KRT14, KRT17, KRT2, KRT8, LARP1, LARP1B, LARP4, LARP7, LBR, LEMD3, LEO1, LIMA1, LIMD1, LIN28B, LLGL1, LLPH, LMNA, LRRC59, LRRFIP1, LSM14A, LTV1, LUC7L2, LUC7L3, LUZP1, LYAR, LZTS2, MACROH2A1, MAP1B, MAP1S, MAP3K4, MAP3K7, MAP4, MAP4K4, MAP7, MAP7D1, MARK3, MATR3, MAZ, MBD3, MCM3, MCMBP, MDN1, MED1, MED14, MED15, MED4, MED9, MELK, MEPCE, MGA, MICU1, MIER1, MIS18BP1, MKI67, MLF2, MORC2, MOV10, MPHOSPH10, MPLKIP, MRE11, MRM3, MROH2B, MRPL12, MRPL15, MRPL17, MRPL24, MRPL3, MRPL32, MRPL4, MRPL40, MRPL46, MRPL52, MRPS18A, MRPS18B, MRPS2, MRPS22, MRPS26, MRPS27, MRPS31, MRPS5, MRPS7, MRPS9, MSL1, MTA1, MTA2, MTA3, MTDH, MTHFD1L, MTMR4, MTPAP, MTREX, MYBBP1A, MYCBP, MYCBP2, MYH10, MYH9, MYL6, MYO1B, MYO1C, MYO1D, MYO6, NAA10, NAA15, NAA35, NACA, NAF1, NAP1L1, NASP, NAT10, NCAPD3, NCOA5, NCOR1, NEDD4L, NEK9, NEMF, NEURL4, NFX1, NHP2, NIFK, NISCH, NKAP, NKRF, NOB1, NOC2L, NOC3L, NOC4L, NOL6, NOL7, NOL8, NOL9, NOLC1, NONO, NOP10, NOP14, NOP16, NOP2, NOP56, NOP58, NPM1, NPM3, NRDC, NSD1, NSRP1, NSUN2, NSUN5, NT5C2, NT5DC2, NUCLEOLIN, NUFIP2, NUMA1, NUP153, NUP155, NUP214, NUP42, NUP50, NVL, NXN, OBI1, OBSL1, OGFR, OGT, OPA1, OSBPL6, OSBPL8, OTUD4, P4HB, PABPC1, PABPC1L2B, PABPC3, PABPC4, PABPN1, PAF1, PAK1IP1, PALM2AKAP2, PARP1, PARP2, PBK, PCBP1, PCBP2, PCF11, PCM1, PCMT1, PDCD11, PDCD2L, PDE12, PDIA3, PDIA4, PDIA5, PDIA6, PECR, PELP1, PER1, PES1, PFKFB3, PGAM5, PHAX, PHF10, PHF3, PHF5A, PHF6, PHF8, PHLPP1, PHRF1, PIAS4, PIH1D1, PIK3R1, PIK3R3, PIP4K2B, PIP5K1A, PITRM1, PKN2, PLCD3, PLEKHA5, PLK1, PLRG1, PML, PNN, PNO1, POLDIP3, POLR1A, POLR1E, POLR1F, POLR1G, POLR2A, POLR2B, POLR2E, POLR2J, POLR3A, POLRMT, POP1, POP4, PPAN, PPAN-P2RY11, PPHLN1, PPIA, PPIG, PPIH, PPIL4, PPM1B, PPM1G, PPP1CB, PPP1R10, PPP1R12A, PPP2CA, PPP2CB, PPP2R1A, PPP2R2A, PPP6R1, PPP6R3, PRC1, PRDX1, PRDX4, PRKDC, PRMT1, PRMT5, PRP4K, PRPF19, PRPF3, PRPF31, PRPF4, PRPF40A, PRPF6, PRPF8, PRRC2A, PRRC2B, PRRC2C, PSIP1, PSMA5, PSMA6, PSMC1, PSMC4, PSMD13, PSMD2, PTBP1, PTCD3, PTGES3, PTOV1, PUF60, PUM3, PURA, PWP1, PYM1, RAD50, RAD54L, RAD54L2, RAE1, RAI1, RALY, RAMAC, RANBP2, RANBP9, RANGAP1, RARS1, RB1, RBBP4, RBBP6, RBBP7, RBM10, RBM14, RBM17, RBM19, RBM23, RBM25, RBM27, RBM28, RBM3, RBM33, RBM34, RBM39, RBM4, RBM42, RBM5, RBM6, RBM7, RBM8A, RBMS1, RBMX, RCC2, RCL1, RCN2, RECQL, RECQL4, RELA, REPIN1, REXO4, RGPD6, RIF1, RING1, RIOK1, RIOK2, RIOX2, RIPK1, RMP64, RNF138, RNF2, RNH1, RNPS1, ROCK1, RPAP2, RPF1, RPF2, RPL10, RPL10A, RPL11, RPL12, RPL13, RPL13A, RPL14, RPL15, RPL17, RPL18, RPL18A, RPL19, RPL21, RPL22, RPL22L1, RPL23, RPL23A, RPL24, RPL26, RPL27, RPL27A, RPL28, RPL29, RPL3, RPL30, RPL31, RPL32, RPL34, RPL35, RPL35A, RPL36, RPL36AL, RPL37, RPL37A, RPL38, RPL39, RPL3L, RPL4, RPL5, RPL6, RPL7, RPL7A, RPL7L1, RPL8, RPLP0, RPLP1, RPLP2, RPP25L, RPP30, RPP40, RPS10, RPS11, RPS12, RPS13, RPS14, RPS15, RPS15A, RPS16, RPS17, RPS18, RPS19, RPS2, RPS20, RPS23, RPS24, RPS25, RPS27, RPS27A, RPS28, RPS29, RPS3, RPS3A, RPS4X, RPS5, RPS6, RPS7, RPS8, RPS9, RRBP1, RRM1, RRP1, RRP12, RRP15, RRP1B, RRS1, RSBN1L, RSL1D1, RTCB, RTRAF, RUVBL1, SAFB, SAFB2, SAP30, SAP30L, SART1, SART3, SBF1, SCAF1, SCAF11, SCRT2, SDAD1, SDE2, SDHA, SEC16A, SEC63, SELENOH, SERBP1, SET, SETD2, SETX, SF3A1, SF3A2, SF3A3, SF3B1, SF3B2, SF3B3, SF3B4, SF3B5, SF3B6, SFPQ, SFSWAP, SGPL1, SIN3A, SIPA1L3, SIRT1, SKIC2, SKIC8, SKP1, SLAIN1, SLAIN2, SLC16A1, SLC25A1, SLC25A10, SLC25A3, SLC25A31, SLC25A5, SLC25A6, SLC4A1AP, SLIT2, SLTM, SLX9, SMARCA4, SMARCA5, SMARCC1, SMARCC2, SMARCE1, SMC1A, SMC2, SMC4, SMCHD1, SMG6, SMN1, SMN2, SMURF2, SMYD5, SNRNP200, SNRNP40, SNRNP70, SNRPB, SNRPB2, SNRPD1, SNRPD2, SNRPD3, SNRPN, SNU13, SNW1, SON, SPAG5, SPATS2L, SPIN1, SPINDOC, SPOUT1, SPTAN1, SPTBN1, SPTY2D1, SQSTM1, SRP14, SRP9, SRPK1, SRPK2, SRPRA, SRRM1, SRRM2, SRRT, SRSF1, SRSF10, SRSF2, SRSF3, SRSF4, SRSF5, SRSF6, SRSF7, SRSF9, SSB, SSBP1, STAU1, STAU2, STIP1, STK38, STK38L, STRADA, STRAP, STRBP, STRN4, SUB1, SUDS3, SUGP2, SUPT4H1, SUPT5H, SURF6, SUZ12, SYNCRIP, SYNE2, SYNRG, TAB1, TAB2, TAB3, TADA3, TAF15, TAF4, TAF6L, TAF9B, TAGAP, TANC1, TARDBP, TBC1D10B, TBC1D4, TBCD, TBL2, TBL3, TCAF1, TCEAL1, TCF25, TCOF1, TCP1, TECR, TENT4B, TET2, THAP11, THOC1, THOC2, THOC3, THRAP3, THUMPD3, TJP1, TMA16, TMCO1, TMOD3, TMPO, TNRC6B, TOE1, TOP1, TOP1MT, TP53, TP53BP1, TPM3, TPM4, TPX2, TRA2A, TRA2B, TRAFD1, TRIM25, TRIM26, TRIM28, TRIM56, TRIP12, TRIR, TRMT1, TRMT10C, TRMT1L, TRMT2A, TRRAP, TSLIG3A, TSR1, TSSC4, TUBA1A, TUBA4A, TUBA8, TUBB, TUBB4B, TUT7, TXN, TXNDC12, TXNDC5, TXNRD1, TXNRD3, TYSND1, U2AF1, U2AF2, U2SURP, UBA1, UBA52, UBAP2L, UBE2O, UBE4A, UBR5, UBXN7, UGGT1, UIMC1, UPF1, UPF3B, URB1, URB2, URI1, USP10, USP11, USP15, USP39, USP7, USP9X, UTP11, UTP18, UTP25, VAPA, VARS1, VCP, VIM, VRK2, WDR26, WDR33, WDR36, WDR43, WDR46, WDR5, WDR6, WDR77, WDR81, WDR91, WIZ, WRNIP1, WTAP, XAB2, XIAP, XRCC5, XRCC6, XRN2, YBX1, YBX3, YLPM1, YPEL5, YTHDC1, YTHDC2, YWHAB, YWHAE, YWHAG, YWHAQ, YWHAZ, ZBTB1, ZBTB21, ZBTB24, ZC3H11A, ZC3H13, ZC3H15, ZC3H18, ZC3H4, ZC3H7B, ZC3H8, ZC3HAV1, ZCCHC8, ZCCHC9, ZFC3H1, ZFP91, ZFR, ZMYM2, ZMYND8, ZNF275, ZNF326, ZNF346, ZNF428, ZNF460, ZNF579, ZNF587, ZNF592, ZNF593, ZNF629, ZNF638, ZNF668, ZNF765, ZNF768, ZNF787, ZRANB2

Column: NIHMS1525330-supplement-Dataset_3.xlsx-Clone_6_vs_3_protein_list-Symbol
Caption: clones (DCAF16−/−) compared to three wild type DCAF16 clones (DCAF16+/+) (Supplementary Fig. 6a-c and **Supplementary Dataset 3**)
Genes (793): ABCF1, ABI2, ACAT1, ACIN1, ACLY, ACTA1, ACTB, ACTBL2, ADAM28, ADAR, ADRB3, AFF4, AHCYL1, AIMP1, AKAP1, ALB, ALDH18A1, ALDH2, ALYREF, AMOT, ANAPC4, ANAPC7, ANKHD1, ANKRD17, ANKRD28, ANKRD52, AP2A1, AP2A2, AP3B1, AP3M1, APOBEC3C, APPL1, ARHGEF2, ARID4B, ASCC3, ASPH, ATAD3B, ATP5F1B, ATP6V1A, ATP6V1B2, ATP6V1E1, ATP6V1G1, ATRX, ATXN2, ATXN2L, AURKA, BACH2, BAG2, BCAS2, BCLAF1, BICD2, BIRC6, BLM, BMS1, BOP1, BRIX1, BYSL, C1QBP, C1orf174, C1orf35, C1orf52, C8orf33, CALM3, CAMSAP3, CAPRIN1, CAPZA1, CAPZB, CARS1, CCAR2, CCDC137, CCDC86, CCNT1, CCT2, CCT5, CCT8, CD2BP2, CDC27, CDC5L, CDK12, CDK13, CDK9, CEBPZ, CENPO, CEP170, CEPT1, CFAP20, CHD3, CHD4, CHD8, CHERP, CHLSN, CHTOP, CIC, CKAP5, CLNS1A, CLSPN, CMAS, CMSS1, CNN3, COIL, COPA, COPRS, CORO1C, CRKL, CSNK1E, CSNK2A1, CSNK2B, CTDP1, CTPS1, CTTNBP2NL, CYFIP1, CYFIP2, DARS1, DAXX, DBN1, DCAF8, DDB1, DDX1, DDX17, DDX18, DDX20, DDX21, DDX23, DDX24, DDX28, DDX31, DDX39B, DDX3X, DDX47, DDX49, DDX5, DDX50, DDX51, DDX54, DDX56, DGCR8, DHX15, DHX30, DHX36, DHX37, DHX57, DHX9, DIMT1, DKC1, DLAT, DNAJA1, DNAJA2, DNAJC2, DNAJC7, DNM1, DOCK7, DPY30, DRG1, DSC2, DSP, DVL2, DVL3, DYNLL1, EBNA1BP2, ECD, EEF1A1, EEF1D, EEF1G, EEF2, EFTUD2, EIF2AK1, EIF2B4, EIF2S3, EIF3D, EIF3E, EIF3G, EIF3I, EIF4A1, EIF4A3, EIF4B, EIF4G1, EIF6, ELAC2, ELAVL1, ELOB, EMD, EMID1, EML3, EML4, ERCC6L, ERH, EXOSC10, EXOSC4, EXOSC6, EZH2, FAM120A, FARSB, FASN, FAU, FBL, FGD4, FKBP1A, FKBP1C, FLNA, FTSJ3, FUS, FXR2, G3BP1, G3BP2, GADD45GIP1, GATAD2A, GATAD2B, GIGYF2, GLIPR2, GLYR1, GNL2, GNL3, GOLGA2, GOPC, GPATCH1, GPATCH8, GRAMD1A, GRSF1, GRWD1, GSPT1, GSPT2, GTF2H2C_2, GTF2I, GTF3C1, GTF3C2, GTF3C3, GTF3C5, GTPBP2, GTPBP4, H1-1, H1-10, H1-2, H1-3, H2AC17, H2AC20, H2AJ, H2AX, H2AZ1, H2AZ2, H2BC12L, H2BC13, H2BC14, H2BC18, H2BC21, H3-3B, H3-4, H3-5, H3-7, H3C12, H4C16, HACD3, HCFC1, HDAC2, HDLBP, HERC2, HEXIM1, HMX3, HNRNPA0, HNRNPA1, HNRNPA1L2, HNRNPA2B1, HNRNPA3, HNRNPAB, HNRNPC, HNRNPD, HNRNPDL, HNRNPF, HNRNPH1, HNRNPH2, HNRNPK, HNRNPL, HNRNPM, HNRNPR, HNRNPU, HNRNPUL1, HNRNPUL2, HSP90AA1, HSP90AB1, HSPA1B, HSPA1L, HSPA2, HSPA5, HSPA6, HSPA8, HSPA9, HSPD1, HSPH1, HUWE1, IGBP1, IGF2BP1, IGF2BP3, ILF2, ILF3, IPO4, IPPK, IRS4, IVNS1ABP, IWS1, JAK1, JMJD6, JUN, KCTD17, KCTD2, KCTD5, KHDRBS1, KIF11, KIF1A, KIF2A, KIF2C, KIF4A, KNOP1, KPNA1, KPNA2, KPNB1, KRI1, KRT10, KRT9, LARP1, LARP7, LBR, LEMD3, LIMD1, LIN28B, LLGL1, LLPH, LRP2, LRRC47, LRRFIP1, LSM14A, LSM3, LTV1, LUC7L3, LVRN, LYAR, LZTS2, MACF1, MACROH2A1, MAGED2, MAP1B, MAP1S, MAP3K4, MAP4, MAP7D1, MARK3, MATR3, MBD3, MCCC2, MCM5, MDN1, MED1, MED9, MGA, MKI67, MLF2, MORC2, MORC3, MOV10, MRM3, MROH2B, MRPL12, MRPL21, MRPL24, MRPL39, MRPL40, MRPL43, MRPL52, MRPS18A, MRPS22, MRPS23, MRPS26, MRPS5, MRTO4, MTA1, MTA2, MTCL1, MTDH, MTREX, MYBBP1A, MYCBP, MYEF2, MYL6, MYO1B, MYO1C, MYO1D, NAA35, NAP1L1, NAT10, NCBP2, NCOR1, NEK9, NFKB2, NHSL3, NIFK, NKTR, NOC2L, NOC3L, NOL10, NOL7, NOL9, NOLC1, NONO, NOP10, NOP2, NOP56, NOP58, NPM1, NPM3, NSMCE3, NSRP1, NSUN2, NSUN5, NUCLEOLIN, NUMA1, NUP153, NUP155, NUP50, NVL, NXN, OBSL1, OGFR, OSBPL3, OTUD4, P4HB, PABPC1, PABPC4, PABPN1, PAF1, PCBP1, PCBP2, PCM1, PDCD11, PDCD2L, PDE3B, PDIA3, PDIA4, PDIA6, PECR, PELP1, PES1, PFDN2, PFKFB3, PHAX, PHF5A, PHF6, PHOX2B, PHTF2, PINX1, PIP5K1A, PKN2, PLAG1, PLK1, PLS1, PLS3, PNN, PNO1, POLDIP3, POLR1E, POLR1G, POLR2A, POLR2B, POLRMT, POP1, PPAN, PPAN-P2RY11, PPIA, PPIH, PPM1G, PPP1CB, PPP1R13L, PPP2CA, PPP4R3A, PPP6R1, PPP6R3, PQBP1, PRC1, PRDX1, PRDX4, PRKAR1A, PRKDC, PRMT5, PRPF19, PRPF3, PRPF31, PRPF8, PRRC2A, PRRC2C, PSMA5, PSMD3, PTBP1, PTCD3, PTK6, PTOV1, PTPN6, PYM1, QKI, RABL6, RACGAP1, RAD54L2, RANBP2, RANGAP1, RARS1, RBBP4, RBBP6, RBBP7, RBM10, RBM14, RBM15, RBM28, RBM4, RBM42, RBM4B, RBM8A, RBMX, RCC1, RCC2, REC8, REPIN1, RFC3, RIF1, RIOK1, ROCK1, RPAP1, RPAP2, RPAP3, RPF2, RPL10, RPL10A, RPL11, RPL12, RPL13, RPL13A, RPL14, RPL15, RPL17, RPL18, RPL18A, RPL19, RPL21, RPL22, RPL23, RPL23A, RPL24, RPL26, RPL27, RPL27A, RPL28, RPL29, RPL3, RPL30, RPL31, RPL32, RPL34, RPL35, RPL35A, RPL36, RPL37, RPL37A, RPL38, RPL39, RPL4, RPL5, RPL6, RPL7, RPL7A, RPL7L1, RPL8, RPLP0, RPLP1, RPLP2, RPS10, RPS11, RPS12, RPS13, RPS14, RPS15, RPS15A, RPS16, RPS17, RPS18, RPS19, RPS2, RPS21, RPS23, RPS24, RPS25, RPS27, RPS27A, RPS28, RPS29, RPS3, RPS3A, RPS4X, RPS5, RPS6, RPS7, RPS8, RPS9, RRBP1, RRM1, RRP12, RRP15, RRP1B, RRS1, RSL1D1, RTCB, RUVBL1, SAP130, SART1, SART3, SBF1, SCNM1, SCRT2, SDAD1, SEC16A, SEC63, SERBP1, SET, SF1, SF3A1, SF3B1, SF3B2, SF3B3, SF3B4, SF3B5, SF3B6, SFPQ, SIN3A, SIPA1L3, SIRT1, SKIC2, SLAIN1, SLAIN2, SLC25A1, SLC25A10, SLC25A3, SLC25A5, SLC25A6, SLC4A1AP, SLC9C1, SMARCA4, SMARCA5, SMC2, SMC4, SMCHD1, SMN1, SMN2, SMURF2, SNRNP200, SNRNP40, SNRNP70, SNRPB, SNRPB2, SNRPD1, SNRPD2, SNRPD3, SNRPG, SNRPN, SNU13, SON, SOX7, SPATS2L, SPIN1, SPINDOC, SPINK5, SPTAN1, SRP14, SRP9, SRPK1, SRRM2, SRSF1, SRSF10, SRSF3, SRSF5, SRSF6, SRSF7, SRSF9, STAU1, STK38, STK38L, STRN4, SUB1, SUPT4H1, SUPT5H, SUZ12, SYNCRIP, SYNRG, TAB1, TAB2, TAB3, TAF1C, TAF4, TAF6L, TAF9B, TARDBP, TASOR, TBC1D10B, TBCD, TBL2, TBL3, TCAF1, TCEAL1, TCOF1, THAP11, THRAP3, THUMPD3, TMA16, TMOD3, TMPO, TNRC6B, TOE1, TOX4, TP53BP1, TPM1, TPM3, TPX2, TRA2A, TRA2B, TRIM25, TRIM27, TRIM28, TRIP12, TRIP6, TRMT1, TRMT1L, TSLIG3A, TSR1, TSSC4, TUBA1A, TUBA4A, TUBB, TUBB3, TUBB4B, TUFM, TWF1, TXN, TXNDC12, TXNDC5, TXNRD1, TXNRD2, TXNRD3, U2AF1, U2AF2, U2SURP, UBA52, UBE2L3, UBE2O, UBR5, UPF1, USP11, USP39, USP7, VARS1, VCP, VIM, WAC, WDR26, WDR33, WDR36, WDR5, WDR6, WDR7, WDR77, WDR81, WDR91, WTAP, XAB2, XRCC5, XRCC6, XRN2, YBX1, YBX3, YLPM1, YOD1, YTHDC2, YWHAB, YWHAE, YWHAG, YWHAQ, YWHAZ, ZC3H15, ZC3H18, ZC3H7B, ZC3HAV1, ZCCHC2, ZCCHC8, ZFR, ZNF326, ZNF346, ZNF428, ZNF513, ZNF768, ZRANB2, ZYX
